Source: Rummagene, which extracts columns of genes from supplementary tables. Genes are given as human symbols even where the study used another organism, and not in the table's order.

Genes (9): CAP1, DDX39A, DDX5, GSDMD, IDH1, NAPRT, TCP1, TM9SF3, UMPS
Column: sciadv.adi9284_sm.pdf-0-Protein_Name

Paper: PMC10849585
